Source: Rummagene, which extracts columns of genes from supplementary tables. Genes are given as human symbols even where the study used another organism, and not in the table's order.

Genes (58): ABHD11, ADAM17, ALPG, AQP11, ATG10, ATP1A4, ATP8A1, CBLB, CEP128, CEP72, CNIH4, CYREN, DCTN5, DDX11, DNAJC15, EPB41L5, ERAP2, GLS, HEATR4, HEATR5A, IFIT5, IL36RN, IP6K3, LYPD5, MEAK7, NEO1, NMRK1, PEX6, PLEKHG1, PPIE, PRRG4, PSG7, PSMD5, RAD52, RBPJ, RFC3, RPL9, SIRAL2, SLC25A43, SLC27A6, SLC44A1, SLFN5, SNX25, SPSB2, TCIM, THNSL2, THUMPD2, TMC4, TPRN, TRIM5, TRIM66, TSGA10, TTLL4, WDR91, ZNF100, ZNF266, ZNF749, ZSCAN9
Column: Table_1.XLSX-S6A-Unnamed_6; Table_1.XLSX-S6D-Unnamed_3
Caption: cis-eSNPs corresponding to the applied stringent statistical significance threshold (FDR < 5%) (Figure 1A, **Supplementary Table S6A**)  Click here for additional data file

Genes (6): HEATR4, IL36RN, PEX6, PRRG4, RAD52, TMC4
Column: Table_1.XLSX-S6F-Unnamed_1
Caption: cis-eSNPs corresponding to the applied stringent statistical significance threshold (FDR < 5%) (Figure 1A, **Supplementary Table S6A**)  Click here for additional data file

Genes (53): ABHD11, ADAM17, ALPG, AQP11, ATG10, ATP1A4, ATP8A1, CBLB, CEP128, CEP72, CNIH4, CYREN, DCTN5, DDX11, DNAJC15, EPB41L5, ERAP2, GLS, HEATR4, IFIT5, IL36RN, IP6K3, LYPD5, MEAK7, NEO1, NMRK1, PEX6, PLEKHG1, PPIE, PRRG4, PSMD5, RAD52, RBPJ, RFC3, RPL9, SIRAL2, SLC25A43, SLC27A6, SLFN5, SNX25, SPSB2, TCIM, THNSL2, THUMPD2, TMC4, TPRN, TRIM5, TRIM66, TSGA10, TTLL4, WDR91, ZNF100, ZSCAN9
Column: Table_1.XLSX-S6G-Table_S6G_Previously_reported_GWAS_hits_up_to_100kb_from_identified_placental_eGenes
Caption: cis-eSNPs corresponding to the applied stringent statistical significance threshold (FDR < 5%) (Figure 1A, **Supplementary Table S6A**)  Click here for additional data file

Genes (94): ACOT4, ACOT6, AQP11, ATG10, ATP1A2, ATP1A4, ATP2C2, ATP8A1, BBOF1, CBLB, CEP128, CEP72, CLDN3, COTL1, CYP27A1, DCAF8, DENND2B, DIS3L2, DNAJC15, ENOX1, EPB41L5, EPSTI1, ERAP1, ERAP2, FBN2, GLS, GNB3, GNMT, GPRC5A, HCN4, HEATR4, HEYL, HLA-C, HMGA1, HPCAL4, IHH, IL1RN, IL36B, IL38, IP6K3, ITPR3, KCNN4, KLB, KLHL36, LEMD2, LILRB5, LPCAT3, MBOAT7, MEAK7, MLN, MLXIPL, MTHFD1L, NDOR1, NEO1, NKAPL, NT5C1A, PABPC4, PEX6, PGBD1, PHB2, PHF19, PLEKHG1, PRKAG3, PTPN3, RAD52, RALB, RBPJ, RFC1, RPL27A, SLC25A43, SLC9A3, SMG9, SMIM20, SPSB2, STAT1, STAT4, STK36, TCIM, THNSL2, THUMPD2, TMEM178A, TPRN, TRAF1, TRIM5, TRIM66, TSHR, TSPAN11, TTLL4, UPK3A, VSTM1, WDR26, WNK1, YWHAQ, ZKSCAN8
Column: Table_1.XLSX-S6G-Unnamed_9
Caption: cis-eSNPs corresponding to the applied stringent statistical significance threshold (FDR < 5%) (Figure 1A, **Supplementary Table S6A**)  Click here for additional data file

Genes (7): ATP8A1, DDX11, MEAK7, PLEKHG1, RPL9, THNSL2, ZNF100
Column: fgene-10-00550.nxml--eGene

Genes (10): MEAK7, NMRK1, PPIE, PRRG4, RBPJ, SLC25A43, TCIM, THUMPD2, TPRN, ZSCAN9
Column: fgene-10-00550.nxml--eGene_number_of

Paper: PMC6581026
